Source: Rummagene, which extracts columns of genes from supplementary tables. Genes are given as human symbols even where the study used another organism, and not in the table's order.

Genes (7): ADA, AK2, B2M, FOXN1, IL2RG, PRF1, PTPRC
Column: zr-46-1-249.nxml-Table_1-Gene_name

Paper: PMC11891005
